Gene lists read by software from the paper's tables and supplementary files (Rummagene). Names were converted to human gene symbols, whatever the organism studied; row order is not kept.

Genes (13): CCDC82 DHFR FAN1 GSG1L LIG1 MLH1 MSH3 PMS1 PMS2 RRM2B SYT9 TCERG1 UBR5
Column: 41593_2022_Article_1033.nxml--Unnamed_1
Caption: Using data from GeM-HD GWAS8, we calculated that all SNPs accounted for **2**  Candidate gene analysis shows that rare coding variation in FAN1 is associated with modified HD phenotypeGenePMS1MLH1DHFRMSH3TCERG1PMS2RRM2BUBR5CCDC82SYT9FAN1GSG1LLIG1

Paper: PMC8986535
